Paper: PMC8505068
Gene lists read by software from the paper's tables and supplementary files (Rummagene). Names were converted to human gene symbols, whatever the organism studied; row order is not kept.

Column: ECAM2021-8578615.nxml--Gene_name
Caption: 15 degree values were considered as the potential key targets in the PPI network (**Table 2**)  Topology attributes of 15 potential key targets and AUC of the ROC analysisEGFRARCYP3A4NR3C1CYP1A1HMOX1DRD2DPP4ADRA2AADRA2CNR1I2SLC6A2LGALS4PTGER3PRKCB
Genes (15): ADRA2A, ADRA2C, AR, CYP1A1, CYP3A4, DPP4, DRD2, EGFR, HMOX1, LGALS4, NR1I2, NR3C1, PRKCB, PTGER3, SLC6A2
